Paper: PMC4423230
Source: Rummagene, which extracts columns of genes from supplementary tables. Genes are given as human symbols even where the study used another organism, and not in the table's order.

Column: ncomms7904-s5.xlsx-Table_Fig4_txt-Target_Gene
Caption: Supplementary Data 4List of individual sequence instances contributing to motifs described in Figure 4 of the main text
Genes (10): AFF2 AR BCOR FGF13 IL1RAPL1 MAGEB10 SLITRK2 SMARCA1 TMEM47 ZIC3
